Source: Rummagene, which extracts columns of genes from supplementary tables. Genes are given as human symbols even where the study used another organism, and not in the table's order.

Genes (23): ANPEP, CD14, CD19, CD2, CD22, CD24, CD33, CD34, CD38, CD4, CD44, CD5, CD7, CD86, CD8A, CSPG4, FCGR1A, FUT4, ITGB3, KIT, MME, MPO, PTPRC
Column: 41591_2022_1720_MOESM3_ESM.xlsx-Supplementary_Table_4-Unnamed_2
Caption: The starting point of our investigation was a meta-analysis of **1**  Supplementary Tables 1–8

Genes (33): ANPEP, CD14, CD19, CD2, CD22, CD24, CD33, CD34, CD38, CD3E, CD4, CD44, CD5, CD7, CD79A, CD79B, CD86, CD8A, CEACAM1, CSPG4, DNTT, FCGR1A, FCGR3A, FUT4, HLA-DRA, ITGA2B, ITGAM, ITGB3, KIT, MME, MPO, MS4A1, PTPRC
Column: 41591_2022_1720_MOESM3_ESM.xlsx-Supplementary_Table_4-Unnamed_13
Caption: The starting point of our investigation was a meta-analysis of **1**  Supplementary Tables 1–8

Genes (53): ACAP1, ADAM7, AOX1, ARX, BACE2, BRD4, CACNB4, CELA3A, CEP164, CHD4, CHDH, DDX10, DHX36, DNAH14, EXO5, FAM50A, FAT1, FSIP2, GAP43, GLUD2, GPR108, GRIN3A, HACL2, HS6ST3, HYCC2, HYDIN, IGF1, IGF2BP1, IL23A, KRT13, MR1, MUC2, MYO7B, NCOA2, NEUROG2, PHF3, PPP1R7, PSD, PSG5, PZP, RARS1, RENBP, RTN4RL2, SERPINA9, SLC4A8, SLC6A4, STON1, TANC1, TNRC6B, UACA, ZNF136, ZNF462, ZNF676
Column: 41591_2022_1720_MOESM3_ESM.xlsx-Supplementary_Table_6-Unnamed_13
Caption: The starting point of our investigation was a meta-analysis of **1**  Supplementary Tables 1–8

Genes (494): AAK1, ACER3, ACTR3, ADA2, ADAM8, ADCY9, ADGRE2, ADGRE5, ADRB1, ADRB2, AFDN, AFF4, AGR2, AHNAK, AHR, AKAP13, AKIRIN2, ALDH2, ALOX5AP, ANKRD28, ANXA1, ANXA4, ANXA5, AP1S2, APLP2, APOBR, APOL6, ARF6, ARHGAP26, ARHGAP45, ARHGEF3, ARL4C, ARL8A, ARPC1B, ARTN, ASAH1, ATG3, ATP6V0A1, B2M, B3GNT2, B4GALT1, BAZ2B, BCL6, BCLAF1, BHLHE40, BIN2, BMI1, BMP8B, BNIP2, BST1, C16orf54, C9orf72, CALCOCO2, CAMK1, CAPN2, CAPZA2, CASP2, CAST, CATSPER1, CCDC186, CCDC88C, CCL23, CCL5, CCNA1, CCNL1, CD164, CD37, CD4, CD44, CD68, CD70, CDC42, CDC42SE1, CDC50A, CDKN1B, CDKN2D, CEBPB, CES1, CFD, CFP, CHD1, CHML, CHMP1B, CHP1, CITED2, CITED4, CLEC2B, CLEC4G, CLINT1, CLIP1, COL19A1, COL9A2, COMMD3, COTL1, CPD, CPEB2, CPEB4, CR1, CREB5, CRIP1, CSGALNACT2, CSRNP1, CTNNB1, CTSA, CTSH, CTSL, CTSS, CTSZ, CXCL16, CYLD, CYSLTR2, CYTH4, DACH1, DAZAP2, DDIT3, DDIT4L, DDX21, DDX39B, DDX3X, DDX5, DDX60L, DENND3, DIAPH1, DOK2, DPYSL2, DUSP1, DUSP6, DYNC1LI2, DYNLT5, EAF2, EEIG2, EFHD2, EIF1, EIF4G2, ELF2, EMB, EMILIN2, EPHA7, EREG, EWSR1, F13A1, FAM204A, FAM91A1, FAR1, FAS, FBXL5, FBXO3, FCER1G, FCGR2A, FERMT3, FEZ1, FGR, FHIP2A, FLNA, FMNL1, FOLR2, FOXN3, FRAT1, FTH1, FUS, FYB1, GABARAPL1, GABBR1, GABPB1, GADD45A, GATA6, GGNBP2, GNG11, GOLGA8N, GOLGA8R, GPATCH2L, GPCPD1, GPR183, GRB2, GRN, H1-10, H3-3B, HAPSTR1, HBEGF, HCAR3, HDAC9, HDIP1, HEBP2, HERPUD1, HEY2, HIPK1, HLA-A, HLA-B, HLA-C, HLA-DRA, HLA-DRB1, HLA-F, HNRNPL, HNRNPU, HOMER3, HOXA10, HOXA11, HOXA3, HOXA4, HOXA5, HOXA6, HOXA7, HOXA9, HSPA5, HTR1F, ID2, IDS, IFFO2, IGF2R, IGFBP7, IL10RA, IL12RB1, IL13RA1, IL1RAP, IL3RA, IQGAP1, IRF2BP2, ITGAL, ITGAM, ITGAX, ITGB7, ITPRIP, ITSN2, JAZF1, JMJD1C, KDM2A, KLF10, KLF11, KLF4, KLF9, KLK1, LACTB, LAMP5, LAPTM5, LCOR, LCP1, LCP2, LEPROT, LETM2, LGALS2, LGALS3, LILRB2, LILRB3, LILRB4, LIPA, LMBRD1, LMO4, LPP, LRP8, LTB4R, LY86, LYN, LYZ, MAFG, MAP1LC3A, MAP1LC3B, MAP3K8, MAPK6, MARCHF2, MBD2, MBNL1, MCEMP1, MCL1, MDM4, MED23, MEF2C, MEIS1, METRNL, MEX3C, MID1IP1, MIDEAS, MILR1, MIS18BP1, MNT, MPPED2, MS4A6A, MS4A7, MSN, MT-ATP6, MT-CO1, MT-CO2, MT-CO3, MT-CYB, MT-ND1, MT-ND2, MT-ND3, MT-ND4, MT-ND5, MT1E, MT1F, MT1G, MT2A, MTPN, MVP, MX2, MYADM, MYD88, MYH9, MYLIP, MYO1G, NAMPT, NCF2, NCOA4, NECAP1, NEDD9, NLRP3, NPR3, NR4A2, NRIP1, NUMB, NXPE3, OGFRL1, OSM, OTUD1, P2RX4, P2RY13, PAFAH1B2, PARP8, PCSK7, PDE4D, PDGFC, PDK1, PECAM1, PHACTR3, PHLDA2, PICALM, PIGA, PIK3CG, PILRA, PLAAT3, PLAUR, PLEK, PMAIP1, POLR2J3, PPM1A, PPP1R15A, PPP1R15B, PPP1R2, PPP2R2D, PPTC7, PRKAR2B, PRKCB, PRLR, PRMT2IP, PSAP, PTAFR, PTGER2, PTGER4, PTP4A1, PTP4A2, PTPRC, PTPRE, PTPRN2, PYROXD1, R3HDM2, RAB11FIP1, RAB18, RAP1B, RAP2B, RASSF5, RBM14, RBM39, RECK, RELT, RET, RFLNB, RGPD5, RGS1, RHOBTB3, RHOQ, RIOK3, RIPK2, RIPOR2, RIT1, RNF103, RNF11, RNF139, RNF19A, RNH1, ROPN1L, RP2, RRP12, S100A10, S100A4, S100A6, SAT1, SBDS, SCO2, SCPEP1, SCUBE1, SEMA6B, SERPINA1, SERTAD2, SETD7, SF1, SFPQ, SFXN3, SH3BGRL, SH3BP5, SIAH1, SKIDA1, SLC11A1, SLC25A36, SLC30A1, SLC31A2, SLC6A6, SLC9A8, SLCO3A1, SOCS2, SPATA13, SREK1, SRGAP2, SRSF5, STAC3, STK17B, STX11, SUN2, TACC1, TAGAP, TANC1, TCF4, TGFB1, TGOLN2, THEMIS2, TIPARP, TLE1, TLE4, TLN1, TLR2, TMEM154, TMEM167B, TMEM170B, TMX4, TNF, TNFAIP2, TNFSF12, TOB1, TP53INP2, TPM3, TPP1, TPPP3, TRA2B, TRAF6, TREM1, TRIB1, TRIM38, TSC22D3, TTC14, TTC39C, TUBA1A, TXNIP, TYMP, U2AF1, UBALD2, UBC, UBE2D3, UBE2J1, UBQLN1, UBR4, UPP1, USP3, UTY, VAMP3, VAPA, VASP, VCAN, VCL, VIM, VMP1, WDFY2, WDR26, WDR49, WHAMM, YBX3, YOD1, YPEL2, YPEL5, YWHAZ, ZBTB21, ZBTB24, ZBTB33, ZBTB43, ZBTB7A, ZC3H12C, ZEB2, ZFAND5, ZFC3H1, ZFP36, ZFR, ZNF385A, ZNF503, ZNF521, ZNF791, ZNF800
Column: 41591_2022_1720_MOESM3_ESM.xlsx-Supplementary_Table_8-Unnamed_1
Caption: The starting point of our investigation was a meta-analysis of **1**  Supplementary Tables 1–8

Paper: PMC9018413
